Paper: PMC8982318
Source: Rummagene, which extracts columns of genes from supplementary tables. Genes are given as human symbols even where the study used another organism, and not in the table's order.

Column: CTM2-12-e794-s004.docx-0-Supplementary_Table_S1_Prediction_of_proteins_that_potentially_interact_with_CD155_according_to_STRING_database_1
Caption: Supporting Information  Click here for additional data file
Genes (11): AFDN, CD226, CD96, DYNLT1, ITGAV, ITGB3, NECTIN1, NECTIN3, SRC, TIGIT, VTN
